Paper: PMC11322508
Gene lists read by software from the paper's tables and supplementary files (Rummagene). Names were converted to human gene symbols, whatever the organism studied; row order is not kept.

Column: 10856_2024_Article_6818.nxml-Table_6-Group; 10856_2024_Article_6818.nxml-Table_7-Group
Genes (5): C2, C3, C4A, C5, C6
